Paper: PMC5306084
Source: Rummagene, which extracts columns of genes from supplementary tables. Genes are given as human symbols even where the study used another organism, and not in the table's order.

Column: 204_2016_1741_MOESM2_ESM.xlsx-Suppl_Table_4-Unnamed_5
Caption: Supplementary material 2 (XLSX 5359 kb)
Genes (43): BEND6, C4orf33, CDKN3, CEP126, CFAP20DC, COL11A1, CPVL, ELOVL2, FAM162B, FAS, GABRB2, GLRX, HERC5, HLA-B, HLA-F, HS6ST2, ITM2A, KCNS3, LAYN, MAP3K8, MEIOC, MGARP, MICB, NEGR1, NMU, PLAAT1, PLEKHH2, POPDC1, PPP1R14A, PPP4R4, RAB29, RBP7, RLN2, SCN1A, SFMBT2, SKAP2, SLC18B1, SLFN12, TEX15, TMCC3, TNIK, UGT8, ZMAT3

Column: 204_2016_1741_MOESM2_ESM.xlsx-Suppl_Table_4-Unnamed_7
Caption: Supplementary material 2 (XLSX 5359 kb)
Genes (6): ADI1, ASNS, AVEN, GBE1, GCAT, SLC9B2

Column: 204_2016_1741_MOESM2_ESM.xlsx-Suppl_Table_4-Unnamed_9
Caption: Supplementary material 2 (XLSX 5359 kb)
Genes (254): ABCB6, ABCG2, ABHD3, ADAM28, ADAMTS1, AJAP1, AKR1C1, AKR1C3, AMBP, ANK1, ANKRD1, ANTXR1, ANXA1, ANXA2, ANXA3, APOA2, ARAP2, ARRB1, ASF1A, ASNS, ATF3, ATP8B1, BAG2, BAG3, BAMBI, BEND6, BHLHE40, BMP5, BTG2, BTG3, C1S, CAMK2D, CASP8, CAV2, CC2D1B, CCN1, CCN2, CD9, CDC14B, CDC50B, CDH1, CDH6, CDK6, CDKN1A, CEBPB, CEP85L, CFTR, CHAC1, CHKA, COL1A1, COL1A2, CPEB2, CPT1A, CYP1B1, CYTH3, DDIT3, DDR2, DLX3, DUSP1, DUSP10, DUSP14, DUSP5, DUSP8, EFNA1, EGF, ELK3, EPCAM, EPDR1, EPHA2, ERP27, ETNK1, F2RL2, F5, FAM110C, FAS, FBLIM1, FECH, FN1, FOSL1, FOSL2, FTH1, FTL, GABRB3, GADD45A, GADD45B, GALNT3, GATA2, GATA3, GCLC, GCLM, GDF15, GLS, GNAS, GPNMB, GREM1, GRHL3, GSR, HACD1, HAPLN1, HERPUD1, HMOX1, HRK, HSPA4L, HTATIP2, ID1, IDS, IER3, IFRD1, INHBE, INPP5D, IRS1, ISL2, JUN, KATNBL1, KEAP1, KIF1A, KLF5, KLF9, KLHL21, KRT18, KRT8, LAMP2, LAYN, LIFR, LMO7, LNX1, MACC1, MAFF, MAFG, MAN1A1, MAP1A, MAP3K14, MARVELD3, MCC, MCOLN3, MCTP1, MDM2, ME1, MEOX1, MSX1, MSX2, MT1E, MT1F, MT1G, MT1H, MT1HL1, MT1X, MT2A, MUC15, MYO10, N4BP2L2, NABP1, NECTIN4, NEFM, NFE2L2, NHLH2, NMRK1, NQO1, NXPE3, OVOL1, PALLD, PAPPA, PAWR, PDLIM1, PHLDA1, PHLDA2, PIR, PKD1L2, PKP2, PLA2G4A, PLK2, PLOD2, PMAIP1, PPM1D, PPM1H, PRDM1, PRDX1, PRKCH, PWWP2B, PXDC1, RAB17, RAB20, RBM47, REV3L, RGS7, RHOB, RHOBTB3, RPRM, S100A10, S100A14, SAMD4A, SAT1, SBF2, SERPINB9, SERPINE1, SESN2, SFN, SFXN5, SHC1, SHTN1, SIX1, SLC22A15, SLC2A3, SLC30A1, SLC35G2, SLC38A6, SLC3A2, SLC40A1, SLC7A11, SLC7A5, SLCO4C1, SLIT2, SMARCA2, SOST, SPP1, SQSTM1, SRXN1, SST, STC2, STEAP1, STK17A, STX3, STYK1, SULF2, SULT1A1, SULT1A2, SYNE1, TACSTD2, TES, TFAP2A, TFPI, THBS1, THSD7A, THUMPD3, TKT, TMEM144, TNFRSF10D, TNFRSF21, TNFSF9, TPD52L1, TRIB3, TWIST1, TXNRD1, UCHL1, UNKL, USP28, USP43, VEGFA, VGLL1, WNT6, YARS1, ZFP36, ZMAT3, ZNF750

Column: 204_2016_1741_MOESM2_ESM.xlsx-Suppl_Table_4-Unnamed_11
Caption: Supplementary material 2 (XLSX 5359 kb)
Genes (187): ABCC4, ABHD14A, ADGRG2, ARHGEF9, ARL9, ARX, ASIC1, ASPHD1, ATL3, ATP8A1, B9D1, BCHE, BCL2L11, BEND4, BEST4, C2orf68, C3orf70, CACNB2, CAMK2N1, CCBE1, CCDC136, CCDC177, CELF5, CFAP91, CFAP96, CHRDL1, CIMAP1B, CNFN, CNKSR2, CNTN2, CNTNAP3, CTDSP1, CTNND2, CXCR4, DAB1, DCX, DGKI, DHRS11, DLL1, DOCK6, DOCK7, EEF1AKMT2, EGFL7, EIF4E3, EPHB1, EPHB2, ERAP1, ERICH1, FAM124A, FBXO9, FEZ1, FEZF2, FGF9, FHOD3, FRMD3, FRZB, GABRA5, GAL, GALNT14, GAS1, GCNT1, GLIS3, GNG8, GPM6B, GRAMD1C, GRIA3, GRIN2A, H2BC21, HES5, HLA-DOA, HMGCS1, HOXB7, HS3ST3B1, HSD17B8, HTRA1, INSIG1, ITGA4, JPH4, KAT6A, KCNK10, KLHDC8A, LMO1, LMO3, LRRC34, LRRC3B, MAB21L2, MAN1C1, MAP2K6, MAP6, MAP7, MCM7, MFAP3L, MFNG, MIF4GD, MMAB, MYCL, MYLK, NCALD, NCAN, NCOA7, NDP, NDUFB1, NEXMIF, NF1, NFASC, NKAIN3, NPTX1, NRIP3, NSL1, OPLAH, PAPLN, PCDH18, PCSK1, PCSK9, PDE10A, PDK1, PLXNC1, POU3F1, PPP1R16A, PPP2R2B, PRIMA1, PRKCB, PRRX1, PRSS23, PSMB8, PTGS1, PTX3, RAB33A, RAI2, RBFOX3, REPS2, RET, RFLNB, RFX2, RGMA, RGMB, RIPPLY3, RNF125, RSPO2, SALL3, SAMD13, SAMHD1, SCUBE2, SELENOW, SERPINB1, SEZ6, SFRP1, SHISAL1, SKIDA1, SLC1A2, SLC6A8, SMOC1, SNCAIP, SOBP, SOX2, SOX6, SP5, SPON1, SQLE, STK32A, STOX1, SULF1, SYT9, TCEAL2, TEKT2, TINCR, TMEM163, TMEM218, TMEM231, TMEM74, TMTC4, TNFRSF19, TPBG, TRMT1L, TRPC4, TWIST2, UPK1A, VCAM1, WNT5B, XPNPEP3, ZBTB16, ZEB2, ZIC5, ZNF287, ZNF385B, ZNF385D, ZNF521

Column: 204_2016_1741_MOESM2_ESM.xlsx-Suppl_Table_4-Unnamed_13
Caption: Supplementary material 2 (XLSX 5359 kb)
Genes (64): ANXA2, ATP8B1, BAG2, BCL11A, BMP5, C11orf96, C8orf34, CASP8, CD9, CEP85L, CHRM3, CLDN7, COL1A2, CTHRC1, CXCL12, DACT1, DCC, DEPDC7, DNER, EDNRB, EFNA1, FAM162B, FLT1, FOXD3, GALNT3, GAP43, HPDL, LRRN3, MBNL3, MEOX1, NANOG, NMI, NQO1, OLFML3, PAX3, PCDH10, PHLDA2, PKDCC, PLA2G2A, PLA2G4A, POLR3G, PPP1R3B, RUNX1T1, S100A10, SEMA3E, SERPINB9, SEZ6, SFMBT2, SLCO4C1, SOX8, SP140L, SULT1C2, TFAP2A, TFAP2C, TMEM64, TNIK, TPD52L1, TRNP1, UGT8, USP28, VASH2, WNT4, ZFP42, ZIC3

Column: 204_2016_1741_MOESM2_ESM.xlsx-Suppl_Table_4-Unnamed_15
Caption: Supplementary material 2 (XLSX 5359 kb)
Genes (13): ARNT2, CCKBR, CNKSR2, DENND1A, EGF, FGF9, HES5, NELL2, PDE10A, PRSS23, RAX, RTN1, SMOC1

Column: 204_2016_1741_MOESM2_ESM.xlsx-Suppl_Table_5-Unnamed_8
Caption: Supplementary material 2 (XLSX 5359 kb)
Genes (503): AAGAB, AASS, ABAT, ABCC1, ACKR3, ACTN3, ADAM12, ADAM30, ADAMTS15, ADAMTS18, ADAMTS9, ADCYAP1, ADGRA2, ADGRB3, ADGRG1, ADGRL3, ADH1B, AFF3, AFP, AHSG, AKR1C2, AKR1D1, AMER2, AMIGO2, ANKRD36, ANPEP, APLNR, APOA1, APOA2, APOB, APOBEC3B, AQP1, ARFGEF3, ARHGAP29, ARHGEF7, ARID5B, ARK2C, ARL5A, ARRDC3, ASCL1, ASXL3, ATP1B4, ATP6V1C1, ATP8B3, B3GALT2, BAALC, BACH2, BEND4, BMP5, BMPR1B, BNC1, BPNT2, C6orf132, C6orf141, CAND1, CCDC150, CCDC158, CCDC169, CCL26, CCN1, CCN2, CCN4, CD24, CD93, CDC20, CDC42, CDC50B, CFAP95, CHL1, CLDN6, CLIC5, CLIP4, CNMD, CNPY2, CNR1, CNRIP1, CNTN2, CNTN4, COBL, COL15A1, COL3A1, COL6A3, COL9A3, COLEC12, CPED1, CRB1, CSRNP3, CTCFL, CTSC, CUZD1, CXCL17, CXCL5, CXCL6, CXCL8, CXCR4, CYP1B1, CYTH3, DACH1, DACH2, DAZL, DBN1, DCAF8, DCC, DCLK1, DCN, DCT, DCX, DDIT4, DDR2, DEFB132, DENND4B, DIAPH2, DNER, DNM3, DNMT3B, DPPA2, DPPA4, E2F1, EBF1, EBF2, EBF3, EDNRB, EGFL6, ELAVL3, EN2, ENOX1, ENPP2, ENPP5, EOMES, EPAS1, EPB41L4B, EPB41L5, EPHA1, EPHA3, EPHA5, ERBB4, ERVMER34-1, ESRP1, F11R, FABP1, FAM110C, FAM13C, FAT4, FGA, FGB, FGF2, FGF9, FGFR1OP2, FGG, FIBIN, FILIP1L, FLRT2, FMN2, FMO1, FNDC5, FOXC1, FOXF1, FOXH1, FOXP2, FREM1, FRMD4B, FRZB, FSD1L, FSTL5, FYB2, FZD10, FZD5, GABRA5, GABRB2, GALNT3, GAP43, GARIN1B, GASK1B, GATA6, GHR, GLB1L3, GLS2, GNG2, GPM6A, GPR160, GPR176, GPX2, GRIA1, GRIA2, GRIA3, GRK5, GRTP1, GSTM3, GUCY1A1, HAND1, HAPLN1, HAS2, HES5, HGF, HMGCLL1, HOPX, HOXA2, HOXA3, HOXB2, HOXB3, HOXB6, HOXB7, HOXB8, HOXC6, HS3ST1, HTR7, IDO1, IFIT5, IGF2, IGFBP3, IGHMBP2, IL17D, IL6ST, ILDR2, INA, INSM1, IRX5, ISL1, ITGB8, JAKMIP2, JAM2, KAT2B, KCNC1, KCND3, KCNIP4, KCNK10, KCNQ4, KCTD12, KIF26B, KLHL1, KLHL41, KNG1, KYNU, L1TD1, LAMP5, LANCL3, LCA5, LCK, LEF1, LGR5, LHX9, LIFR, LITAF, LPAR3, LRP1B, LRRC4C, LRRN3, LRRN4, LRRTM2, LSAMP, LUM, LY75, LYST, MAB21L1, MAB21L2, MACC1, MAL2, MAMDC2, MAP2, MAP3K13, MAP4, MAP6, MAP7, MARVELD2, MATR3, MBD2, MBNL2, MBTD1, MECOM, MEIOC, MEIS1, MEIS2, MGP, MICAL2, MICB, MITF, MLLT3, MMP1, MMRN1, MORF4L2, MRPL30, MSX1, MT1G, MT1H, MT1X, MTTP, MTUS1, MTUS2, MYO16, MYT1L, NANOG, NAV2, NCAM1, NCAN, NCKAP5, NDNF, NDST3, NEFL, NEFM, NEUROD1, NEXMIF, NFE2L3, NFIA, NHLH2, NKAIN3, NMRK2, NOL7, NPAS3, NPNT, NPR3, NR2F1, NR2F2, NRCAM, NRN1, NRP1, NSG2, NTN4, NTRK2, NTRK3, NXPE3, OAS1, OLIG1, OLIG3, ONECUT2, OTX2, PACSIN1, PAG1, PAH, PAK5, PARM1, PATE2, PAWR, PAX3, PAX6, PAX7, PCDH17, PCDH8, PCDH9, PDE10A, PDE1A, PDE4B, PDGFRA, PDK4, PGM5, PHACTR3, PHOX2B, PHYHIPL, PITX2, PKIA, PLA2G12A, PLAAT3, PLAGL1, PLCL1, PLXNA2, PLXNC1, PMAIP1, POLR3G, POSTN, POU3F2, POU3F3, POU4F1, POU4F2, POU5F1B, PPFIA2, PPME1, PPP1R17, PRRX1, PTGR3, PTPRO, RAB25, RAB3C, RABGAP1L, RALYL, RBM27, RBP4, RBPMS, REEP1, RELN, RERG, RFX3, RFX4, RGCC, RGS1, RGS13, RGS20, RGS4, RHOJ, RIMBP2, RNF125, RSPO2, RSPO3, RTN1, RUFY3, RUNDC3B, S1PR1, SAMD5, SAMHD1, SCGB3A2, SCN3A, SCN3B, SCNN1A, SEL1L3, SEMA3C, SEMA6D, SERPINA1, SETBP1, SFRP1, SHOX2, SIPA1L2, SIRPA, SLC16A3, SLC17A6, SLC1A2, SLC38A4, SLC40A1, SLC7A3, SLN, SMAD9, SMOC1, SNAI2, SNAP25, SORL1, SOX1, SOX6, SP100, SPON1, SRD5A3, SRGAP3, SRRM4, SRSF3, SST, ST18, ST8SIA1, ST8SIA2, ST8SIA4, STAT1, STMN2, STMN4, SYBU, SYNJ1, SYT11, SYT4, TAC1, TAGLN3, TBC1D9, TBX3, TC2N, TDO2, TENM2, TET2, TEX26, TFAP2A, TFAP2B, THBD, THSD7A, TKTL1, TMEM163, TMEM255A, TMOD2, TMTC2, TNFRSF11A, TNFRSF19, TNFSF11, TOM1, TRAFD1, TRIM22, TRMT9B, TSHZ1, TTR, TWIST1, TXNL4A, TYRP1, UBE2QL1, UBLCP1, UGP2, UGT2B28, UGT8, UNC5C, UNC80, UPK1A, USP32, USP44, VCAM1, VIM, VSNL1, VWDE, WNT5A, ZBTB16, ZBTB20, ZBTB44, ZEB2, ZFHX3, ZFP42, ZFPM2, ZHX1, ZIC1, ZNF25, ZNF263, ZNF418, ZNF503, ZNF536, ZNF703, ZSCAN10

Column: 204_2016_1741_MOESM2_ESM.xlsx-Suppl_Table_5-Unnamed_9
Caption: Supplementary material 2 (XLSX 5359 kb)
Genes (774): ACE2, ACSL1, ACTA1, ACTC1, ACTG2, ACTN3, ADAMTS1, ADAMTS5, ADCY2, ADGRG6, ADGRL3, ADGRL4, ADM, ADSS1, AFP, AHNAK2, ALDH1A3, ALDH1L2, ALKAL2, ALPK2, AMPH, ANGPT1, ANKH, ANKRD1, ANKRD36, ANO4, ANPEP, ANXA1, ANXA2, ANXA3, ANXA4, APOA2, ARB2A, ARGLU1, ARHGAP15, ARHGEF9, ARK2C, ARL4C, ARRDC3, ARRDC4, ARSJ, ARX, ASMTL, ASPM, ASTN1, ATP1A2, ATP8A1, ATRX, BACE2, BAG2, BAMBI, BBIP1, BCHE, BCL11A, BCL2L11, BCO1, BEND5, BHLHE40, BLACAT1, BLZF1, BNC1, BOC, BST2, C12orf76, C14orf39, C19orf33, C1orf54, C2orf68, C6orf132, C6orf141, C7orf57, CA11, CA3, CA4, CACNA2D1, CACNA2D2, CALB1, CALD1, CALHM6, CAMK1D, CAPS2, CASP3, CASP8, CAV1, CAV2, CAVIN3, CCDC160, CCDC169, CCDC177, CCDC191, CCDC81, CCL26, CCNG2, CD109, CD24, CD44, CD47, CD9, CD93, CDC20, CDC50B, CDCP1, CDH1, CDH11, CDH13, CDK6, CDKN2B, CEBPB, CELF5, CEP70, CER1, CFAP300, CFAP91, CFAP95, CH25H, CHST15, CLDN23, CLDN6, CLEC18A, CLGN, CLIP3, CLYBL, CMTM5, CNMD, CNN1, CNTN4, COBL, COL12A1, COL1A1, COL21A1, COL2A1, COL3A1, COL5A2, COL8A1, COL9A1, CORO2A, CPSF6, CPT1A, CRIM1, CRIPTO, CSPG5, CSRNP3, CSRP1, CST1, CST4, CTNNA2, CTNND2, CUL3, CXCL17, CXCL5, CXCL6, CXCL8, CXXC4, CYP26A1, DACH1, DACT1, DENND1B, DENND4B, DLK1, DLL1, DMRT3, DMXL2, DNALI1, DNER, DNM3, DOCK5, DOCK9, DPP4, DPPA2, DTD2, DTNA, DYSF, EDN1, EDNRB, EFNA5, EGR1, EGR3, EIF2AK4, EIF4EBP1, ELAVL1, ELK3, ELP4, EMX2, ENPP1, EOGT, EOMES, EPAS1, EPB41L3, EPB41L5, EPCAM, EPHA1, EPHA4, EPHA7, EPHB2, EPHX2, EPSTI1, ERICH5, ERVH48-1, ERVMER34-1, ESRP1, ESRP2, ESYT3, ETS1, ETV4, EXPH5, EZR, F3, FABP7, FAM110C, FAM124A, FAM171B, FAM174B, FAM20A, FAM228B, FAM241A, FAM43A, FBLIM1, FBLN7, FBN2, FBXO4, FBXO9, FERMT1, FEZ1, FEZF2, FGF1, FGF2, FGFBP3, FHOD3, FILIP1, FKBP7, FLT1, FN1, FNDC3B, FOXA2, FOXC2, FOXD1, FOXD3, FOXH1, FOXQ1, FRMD4B, FRZB, FUT9, FXYD6, FZD2, FZD3, GABBR2, GABRA5, GABRB3, GAL, GALNT16, GALNT3, GALNT6, GALP, GARIN1B, GAS1, GASK1B, GATA3, GATA6, GATM, GCHFR, GCLM, GDPD1, GFPT2, GJB2, GKAP1, GLB1L3, GLI3, GLIPR1, GLIPR1L1, GLIS3, GNA14, GNAZ, GPC3, GPC4, GPR173, GPR39, GPR87, GRAMD1C, GREB1L, GREM1, GRK5, GRM3, GUCY1B1, H1-3, HACD1, HAS2, HBEGF, HDAC8, HERC6, HES5, HEY2, HFM1, HINT1, HMGCLL1, HNRNPR, HPGD, HS3ST3B1, HSPB8, ICAM3, ID4, IDH3A, IER3, IFI16, IGDCC4, IGFBP7, IKZF2, IL1RAPL1, IL6, IL6R, ILDR2, INHBA, INHBE, INSM1, IRX1, ITGA2, ITGA9, ITGB5, ITM2A, ITPR2, JADE2, JAK1, JAZF1, JPH1, JUN, KCNB1, KCNJ13, KCNJ16, KCNJ4, KCNK1, KCNK10, KCNT2, KCTD12, KDSR, KITLG, KLF5, KLF7, KLHDC7A, KLHL13, KLHL28, KLKB1, L1TD1, L3MBTL1, LACC1, LACTB, LAMC2, LARP7, LCA5, LCORL, LEFTY1, LEFTY2, LEMD1, LFNG, LGI1, LHX2, LIM2, LIMCH1, LIN7A, LIX1, LMAN1, LMCD1, LMO3, LOC728392, LOX, LPAR1, LPAR4, LRP11, LRP2, LRRC14, LRRC2, LRRC49, LRRFIP1, LRRN3, LSAMP, LUM, LY6K, LYN, MAB21L2, MACROD2, MAF, MAK, MAP2, MAP2K6, MAP3K5, MAP4, MAPDA, MAPK10, MAPK13, MATN3, MBD5, MBOAT1, MCAM, MCF2, MDM2, MDN1, ME1, MECOM, MEIS1, METTL21A, MFAP5, MGAT4C, MICAL2, MICALL1, MITF, MKLN1, MME, MMP10, MMP16, MOCOS, MRAP2, MRGPRF, MRS2, MSI2, MT1E, MT1F, MT1G, MT1H, MT1HL1, MT1X, MT2A, MYCT1, MYL7, MYLK, MYO3B, MYOCD, MYOF, N4BP1, NAALAD2, NABP1, NANOG, NAV1, NCALD, NCAM1, NCAN, NEBL, NECAB1, NEFL, NEFM, NELL2, NETO1, NF1, NFATC4, NFE2L3, NFIB, NIBAN1, NIN, NIPBL, NIPSNAP1, NKAIN3, NLGN1, NLRP7, NME5, NMRK2, NNMT, NOCT, NODAL, NOX4, NPEPL1, NPFFR2, NPNT, NPPB, NPY2R, NQO1, NR2E1, NR2F1, NR2F2, NR3C1, NR5A2, NR6A1, NRCAM, NRIP3, NRK, NRXN2, NRXN3, NSD2, NT5E, NTN4, NTS, OAS1, OGFRL1, OLFM3, OLFML3, OSBPL10, OSMR, OTX2, PAG1, PAK5, PAMR1, PAPLN, PAPOLA, PARM1, PAX3, PAX6, PCDH10, PCDH8, PCDHB14, PCM1, PCMTD1, PDE4D, PDPN, PFN1, PGAP1, PHC1, PHF19, PHLDA1, PHLDA2, PITX2, PKNOX2, PKP2, PLA2G12A, PLAAT3, PLAAT5, PLAGL1, PLAT, PLCB1, PLCH1, PLK2, PLOD2, PLP1, PLPPR4, PLSCR1, PLSCR2, PMAIP1, PMEPA1, PODXL, POLR3G, POSTN, POU3F1, POU3F2, POU4F1, POU5F1B, PPIC, PPL, PPM1A, PPM1L, PPOX, PPP1R16B, PPP1R3B, PRAG1, PRDM14, PRDM16, PRKCH, PRNP, PRR14L, PRRT2, PRTG, PTGER4, PTGIS, PTGR3, PTX3, PWWP3B, PYCARD, RAB15, RAB17, RAB20, RAB31, RABGAP1L, RAP1GAP2, RASGRF2, RBM20, RDM1, RFLNB, RFX3, RFX4, RGMA, RGS5, RHOB, RHOBTB3, RIPOR2, RIT2, RND3, RNF128, RNF144B, RNF175, RPL31, RPS24, RSPO2, RSU1, RTN1, RUNX1T1, RYR2, S100A10, S100A11, S100A6, S1PR1, SAV1, SCAPER, SCARA3, SCG3, SCG5, SCGB3A2, SCNN1A, SCUBE2, SCUBE3, SDK2, SEC24D, SEMA3A, SEMA3C, SEMA6A, SEMG1, SENP6, SENP7, SEPHS1, SERPINA1, SERPINB6, SERPINB9, SERPINE1, SESN3, SETBP1, SFN, SFRP1, SFRP2, SGK1, SGMS1, SGMS2, SH2D3A, SHISA2, SHISA6, SHISA9, SIX3, SKIC3, SKIDA1, SKIL, SLC16A10, SLC16A14, SLC1A1, SLC1A4, SLC25A16, SLC25A27, SLC35G2, SLC38A4, SLC39A8, SLC44A5, SLC6A8, SLC7A5, SLC7A6, SLC7A7, SLCO4C1, SLFN12, SLFN13, SMAD7, SMAD9, SMARCA2, SMIM17, SMOC1, SMS, SOBP, SOCS2, SORCS1, SORCS2, SOX1, SOX11, SOX17, SOX5, SOX6, SP8, SPAG1, SPATS2L, SPON1, SPP1, SPRY4, SRSF12, SSBP2, SSTR1, ST6GAL2, ST6GALNAC5, ST8SIA2, ST8SIA4, STEAP1, STEAP2, STEAP3, STK32A, STON1, STOX1, SULF1, SYNJ2, TAC1, TAGLN, TAGLN2, TAGLN3, TBC1D30, TBX3, TC2N, TCAF1, TEAD4, TES, TEX14, TFAP2B, TFAP2C, TFPI2, TGFA, TGFB1I1, TGFB2, THAP2, THNSL1, TIMP4, TLE4, TM4SF1, TM4SF18, TMEM132C, TMEM169, TMEM171, TMEM35A, TMEM64, TMEM74, TMT1A, TNFAIP6, TNFRSF11A, TNFRSF19, TNNC1, TOX2, TOX3, TPBG, TPR, TRIM14, TRIM22, TRIML2, TRNP1, TRPC6, TSHZ2, TSLP, TTYH1, TUBA4A, TUBB2A, TWIST1, TXNIP, UBE2L6, UBE3D, UGP2, UPP1, USP47, USP49, USP53, UTF1, VAMP8, VASH2, VCAM1, VCAN, VGLL3, VIL1, WASF3, WDR1, WLS, WNT3, WNT5A, WNT5B, WSB1, YPEL1, ZBBX, ZBTB10, ZBTB16, ZBTB44, ZC3H6, ZEB1, ZEB2, ZFHX4, ZFP14, ZFP2, ZFP42, ZIC1, ZIC3, ZKSCAN1, ZNF148, ZNF385B, ZNF385D, ZNF398, ZNF436, ZNF44, ZNF503, ZNF514, ZNF521, ZNF706, ZNF91, ZRANB3, ZSCAN10

Column: 204_2016_1741_MOESM2_ESM.xlsx-Suppl_Table_5-Unnamed_10
Caption: Supplementary material 2 (XLSX 5359 kb)
Genes (214): ABAT, ACKR3, ADAMTS18, ADCYAP1, ADGRB3, ADGRG1, ADGRL3, ADH1B, AFF3, AFP, AHSG, AKR1D1, AMER2, ANKRD36, ANPEP, APOA1, APOA2, APOB, APOBEC3B, ARFGEF3, ARHGEF7, ARID5B, ARRDC3, ATP6V1C1, ATP8B3, BAALC, BEND4, BMP5, CCDC150, CCL26, CCN1, CCN2, CD93, CFAP95, CNPY2, CNR1, COL9A3, CPED1, CRB1, CRIPTO, CTCFL, CXCL8, CYP1B1, DBN1, DCC, DCLK1, DCN, DDIT4, DENND4B, DIAPH2, DNER, DNM3, EBF2, EBF3, EDNRB, ENPP5, EPB41L5, EPHA3, EPHA5, ERBB4, F11R, FABP1, FAM110C, FGA, FGB, FGF9, FGFR1OP2, FGG, FOXC1, FOXP2, FREM1, FSD1L, FSTL5, GABRA5, GABRB2, GALNT3, GAP43, GASK1B, GPR176, GRIA1, GRIA3, GRTP1, HAPLN1, HES5, HGF, HMGCLL1, HOXB7, HS3ST1, IFIT5, IL17D, INA, ITGB8, KCND3, KCNIP4, KLHL1, KLHL41, LCA5, LEF1, LGR5, LHX9, LITAF, LPAR3, MAB21L1, MAL2, MAMDC2, MAP4, MAP6, MAP7, MBD2, MBNL2, MBTD1, MECOM, MEIOC, MGP, MICB, MITF, MORF4L2, MRPL30, MSX1, MT1G, MT1H, MT1X, MTTP, MTUS1, MTUS2, MYT1L, NAV2, NCAM1, NCAN, NDST3, NEFM, NFE2L3, NFIA, NHLH2, NOL7, NPR3, NRN1, NTRK2, NTRK3, NXPE3, OLIG1, ONECUT2, PACSIN1, PAWR, PAX3, PCDH17, PCDH8, PCDH9, PDE10A, PDE1A, PDE4B, PHOX2B, PLA2G12A, PLAGL1, PLXNC1, PMAIP1, POU3F3, POU4F2, POU5F1B, PPFIA2, PTPRO, RAB3C, RABGAP1L, RBP4, RFX3, RGCC, RGS13, RGS20, RIMBP2, S1PR1, SAMHD1, SEL1L3, SEMA3C, SEMA6D, SERPINA1, SFRP1, SHOX2, SIRPA, SLC16A3, SLC17A6, SLC38A4, SLC7A3, SMOC1, SNAP25, SORL1, SP100, SPON1, SRD5A3, SRRM4, ST8SIA4, STMN4, SYBU, SYT11, TAC1, TAGLN3, TET2, THSD7A, TMEM163, TNFRSF19, TRIM22, TRMT9B, TSHZ1, TTR, UGT8, UNC5C, UNC80, VCAM1, VIM, VSNL1, ZBTB44, ZEB2, ZFHX3, ZFP42, ZNF503

Column: 204_2016_1741_MOESM2_ESM.xlsx-Suppl_Table_5-Unnamed_11
Caption: Supplementary material 2 (XLSX 5359 kb)
Genes (697): ACE2, ACSL1, ACTA1, ACTC1, ACTG2, ACTN3, ADAMTS1, ADAMTS5, ADCY2, ADGRG6, ADGRL3, ADGRL4, ADM, ADSS1, AFP, AHNAK2, ALDH1A3, ALDH1L2, ALKAL2, ALPK2, AMPH, ANGPT1, ANKH, ANKRD1, ANO4, ANXA1, ANXA2, ANXA3, ANXA4, APOA2, ARB2A, ARGLU1, ARHGAP15, ARHGEF9, ARK2C, ARL4C, ARRDC4, ARX, ASMTL, ASPM, ASTN1, ATP1A2, ATP8A1, ATRX, BACE2, BAG2, BAMBI, BBIP1, BCHE, BCL11A, BCL2L11, BCO1, BEND5, BHLHE40, BLACAT1, BNC1, BOC, BST2, C12orf76, C14orf39, C19orf33, C1orf54, C2orf68, C6orf132, C6orf141, CA11, CA3, CA4, CACNA2D1, CACNA2D2, CALB1, CALD1, CALHM6, CAMK1D, CAPS2, CASP8, CAV1, CAV2, CAVIN3, CCDC169, CCDC177, CCL26, CCNG2, CD109, CD24, CD44, CD47, CD9, CD93, CDC50B, CDCP1, CDH1, CDH11, CDH13, CDK6, CDKN2B, CEBPB, CELF5, CEP70, CFAP300, CFAP91, CFAP95, CHST15, CLDN23, CLDN6, CLEC18A, CLGN, CLIP3, CLYBL, CMTM5, CNMD, CNTN4, COBL, COL12A1, COL1A1, COL21A1, COL2A1, COL3A1, COL5A2, COL8A1, COL9A1, CORO2A, CPSF6, CPT1A, CRIM1, CSPG5, CSRNP3, CSRP1, CST1, CST4, CTNNA2, CTNND2, CUL3, CXCL5, CXCL6, CXXC4, CYP26A1, DACH1, DACT1, DENND1B, DLK1, DLL1, DMRT3, DNALI1, DNER, DNM3, DOCK5, DOCK9, DPP4, DPPA2, DTD2, DTNA, EDN1, EDNRB, EFNA5, EGR1, EGR3, EIF2AK4, EIF4EBP1, ELAVL1, ELK3, ELP4, EMX2, ENPP1, EOGT, EOMES, EPAS1, EPB41L3, EPB41L5, EPCAM, EPHA1, EPHA4, EPHA7, EPHB2, EPHX2, EPSTI1, ERICH5, ERVH48-1, ERVMER34-1, ESRP1, ESRP2, ESYT3, ETS1, ETV4, EXPH5, EZR, F3, FABP7, FAM110C, FAM124A, FAM171B, FAM174B, FAM20A, FAM241A, FAM43A, FBLIM1, FBLN7, FBN2, FBXO9, FERMT1, FEZ1, FEZF2, FGF1, FGF2, FGFBP3, FHOD3, FILIP1, FLT1, FN1, FOXA2, FOXC2, FOXD3, FOXH1, FOXQ1, FRZB, FUT9, FXYD6, FZD2, FZD3, GABBR2, GABRA5, GABRB3, GAL, GALNT16, GALNT3, GALNT6, GALP, GARIN1B, GAS1, GASK1B, GATA3, GATA6, GATM, GCHFR, GCLM, GDPD1, GFPT2, GJB2, GKAP1, GLB1L3, GLI3, GLIPR1, GLIS3, GNA14, GNAZ, GPC3, GPC4, GPR173, GPR39, GPR87, GRAMD1C, GREB1L, GREM1, GRK5, GRM3, GUCY1B1, H1-3, HACD1, HAS2, HBEGF, HDAC8, HERC6, HES5, HEY2, HFM1, HMGCLL1, HNRNPR, HPGD, HS3ST3B1, HSPB8, ICAM3, ID4, IDH3A, IER3, IFI16, IGDCC4, IGFBP7, IKZF2, IL1RAPL1, IL6, IL6R, ILDR2, INHBA, INHBE, INSM1, IRX1, ITGA2, ITGA9, ITGB5, ITM2A, ITPR2, JADE2, JAK1, JAZF1, JPH1, JUN, KCNB1, KCNJ13, KCNJ16, KCNJ4, KCNK1, KCNK10, KCNT2, KCTD12, KDSR, KITLG, KLF5, KLHDC7A, KLHL13, KLKB1, L1TD1, L3MBTL1, LACC1, LACTB, LAMC2, LARP7, LCA5, LEMD1, LFNG, LGI1, LHX2, LIM2, LIMCH1, LIN7A, LIX1, LMAN1, LMO3, LOC728392, LOX, LPAR1, LPAR4, LRP11, LRP2, LRRC49, LRRFIP1, LRRN3, LSAMP, LUM, LY6K, LYN, MAB21L2, MACROD2, MAF, MAK, MAP2, MAP2K6, MAP3K5, MAP4, MAPK10, MAPK13, MATN3, MBD5, MBOAT1, MCAM, MDM2, ME1, MECOM, MEIS1, METTL21A, MFAP5, MICAL2, MICALL1, MITF, MKLN1, MME, MMP16, MOCOS, MRGPRF, MRS2, MSI2, MT1E, MT1F, MT1G, MT1H, MT1HL1, MT1X, MT2A, MYCT1, MYL7, MYLK, MYO3B, MYOCD, MYOF, N4BP1, NAALAD2, NABP1, NANOG, NAV1, NCALD, NCAM1, NCAN, NEBL, NECAB1, NEFL, NEFM, NELL2, NETO1, NF1, NFATC4, NFE2L3, NFIB, NIBAN1, NIN, NIPBL, NIPSNAP1, NKAIN3, NLGN1, NLRP7, NMRK2, NNMT, NOCT, NPFFR2, NPNT, NPPB, NPY2R, NQO1, NR2E1, NR2F1, NR2F2, NR3C1, NR6A1, NRCAM, NRIP3, NRK, NRXN2, NRXN3, NSD2, NT5E, NTN4, NTS, OGFRL1, OLFM3, OLFML3, OSBPL10, OSMR, OTX2, PAG1, PAK5, PAMR1, PAPLN, PAPOLA, PARM1, PAX3, PAX6, PCDH10, PCDH8, PCDHB14, PCM1, PCMTD1, PDE4D, PDPN, PGAP1, PHC1, PHLDA1, PHLDA2, PITX2, PKNOX2, PKP2, PLA2G12A, PLAAT3, PLAAT5, PLAGL1, PLAT, PLCH1, PLK2, PLOD2, PLP1, PLPPR4, PLSCR1, PMAIP1, PMEPA1, PODXL, POLR3G, POSTN, POU3F1, POU3F2, POU4F1, POU5F1B, PPIC, PPL, PPM1A, PPM1L, PPOX, PPP1R3B, PRAG1, PRDM14, PRDM16, PRKCH, PRNP, PRR14L, PRRT2, PTGER4, PTGIS, PTGR3, PTX3, PWWP3B, PYCARD, RAB15, RAB17, RAB20, RAB31, RABGAP1L, RAP1GAP2, RASGRF2, RBM20, RDM1, RFLNB, RFX3, RFX4, RGMA, RGS5, RHOB, RHOBTB3, RIPOR2, RND3, RNF128, RNF144B, RNF175, RPL31, RPS24, RSPO2, RSU1, RTN1, RUNX1T1, S100A10, S100A11, S100A6, SCAPER, SCARA3, SCG3, SCGB3A2, SCNN1A, SCUBE2, SCUBE3, SDK2, SEC24D, SEMA3A, SEMA3C, SEMA6A, SENP6, SENP7, SERPINB6, SERPINB9, SERPINE1, SESN3, SETBP1, SFN, SFRP1, SFRP2, SGK1, SGMS1, SGMS2, SH2D3A, SHISA2, SHISA6, SHISA9, SIX3, SKIDA1, SKIL, SLC16A10, SLC16A14, SLC1A1, SLC1A4, SLC25A16, SLC25A27, SLC35G2, SLC38A4, SLC39A8, SLC44A5, SLC6A8, SLC7A5, SLC7A6, SLC7A7, SLCO4C1, SLFN12, SLFN13, SMAD7, SMAD9, SMARCA2, SMIM17, SMOC1, SOBP, SOCS2, SORCS1, SORCS2, SOX1, SOX11, SOX17, SOX5, SOX6, SP8, SPAG1, SPATS2L, SPON1, SPP1, SPRY4, SRSF12, SSBP2, ST6GAL2, ST6GALNAC5, ST8SIA2, ST8SIA4, STEAP1, STEAP2, STEAP3, STK32A, STON1, STOX1, SULF1, SYNJ2, TAC1, TAGLN, TAGLN2, TAGLN3, TBC1D30, TBX3, TC2N, TCAF1, TES, TEX14, TFAP2B, TFAP2C, TFPI2, TGFB1I1, TGFB2, THAP2, THNSL1, TIMP4, TLE4, TM4SF1, TM4SF18, TMEM169, TMEM35A, TMEM64, TMEM74, TMT1A, TNFAIP6, TNFRSF11A, TNFRSF19, TNNC1, TOX2, TOX3, TPBG, TPR, TRIM14, TRIM22, TRIML2, TRNP1, TRPC6, TSHZ2, TSLP, TTYH1, TWIST1, UBE2L6, UBE3D, UGP2, UPP1, USP47, USP49, UTF1, VAMP8, VASH2, VCAM1, VCAN, VGLL3, WASF3, WDR1, WLS, WNT3, WNT5A, WNT5B, WSB1, YPEL1, ZBBX, ZBTB10, ZBTB16, ZBTB44, ZC3H6, ZEB2, ZFHX4, ZFP14, ZFP2, ZFP42, ZIC1, ZIC3, ZKSCAN1, ZNF148, ZNF385B, ZNF385D, ZNF436, ZNF44, ZNF503, ZNF514, ZNF521, ZNF706, ZRANB3, ZSCAN10

Column: 204_2016_1741_MOESM2_ESM.xlsx-Suppl_Table_8-Unnamed_5
Caption: Supplementary material 2 (XLSX 5359 kb)
Genes (712): AAK1, AASS, ABCG1, ABO, ACKR3, ADAM12, ADAMTS18, ADAMTS9, ADD3, ADM, AFF1, AFP, AGO2, AGPAT5, AJUBA, AKAP13, AKAP14, AKR1C1, ALDH1L2, ALDH6A1, ALDOA, ALKAL2, ANGPT1, ANKRD11, ANKRD36, ANKRD37, ANLN, ANTXR1, ANXA1, APOA1, APOA2, APOA4, APOB, APOC1, APOC3, APPL1, AQP1, AQP3, ARGLU1, ARHGAP29, ARHGAP42, ARHGAP5, ARID2, ARK2C, ARL4A, ARL4C, ARLN, ASNS, ASPM, ASS1, ATAD2, ATF5, ATF7IP, ATP1A2, ATP2B1, ATP7B, ATRX, AXIN2, BAALC, BAG2, BCAP29, BCL11A, BCL11B, BCLAF1, BHLHE40, BLM, BMPR1B, BNC1, BNIP3, BOD1L1, BRINP3, BRWD1, BST2, BUB1, BUB1B, BUB3, C2orf80, C5orf24, CA2, CACHD1, CACNA2D3, CALB1, CALD1, CAPSL, CARTPT, CASZ1, CBX5, CCDC88A, CCL2, CCNB1, CCNB2, CCND1, CCNE2, CDC20B, CDC25A, CDC42, CDC42BPA, CDCA3, CDCA7, CDH1, CDH19, CDK6, CELF5, CENPE, CENPF, CENPN, CENPU, CEP290, CEP55, CFAP126, CFAP70, CFAP95, CFAP96, CHD1, CHEK1, CIMAP3, CIP2A, CKAP2, CLDN11, CLYBL, CNTN1, COA1, COBLL1, COL11A1, COL12A1, COL14A1, COL15A1, COL21A1, COL3A1, COL4A1, COL5A1, COL6A3, CREB1, CRH, CRISPLD2, CSRNP3, CTSC, CYB5A, CYP51A1, CYYR1, DACH1, DBF4, DCBLD2, DCN, DCT, DDIT4, DDX17, DEK, DENND11, DEPDC1, DEPDC1B, DERA, DHCR24, DHFR, DICER1, DLG1, DLGAP5, DLK1, DLX1, DLX2, DNA2, DNAJB14, DNAJC15, DNAJC9, DOK5, DPCD, DPH6, DPYD, DSC2, DSC3, DSCC1, DSG2, DSP, DTL, DTNA, DUSP4, DYNLRB2, E2F7, E2F8, EBF1, ECT2, EDNRA, EFNB2, EGR1, EIF4G3, ELOVL2, ELOVL6, EMX2, ENO1, ENO2, EPAS1, EPCAM, EPHA4, EPRS1, ERAP1, ERBIN, ESCO2, EXT1, EZR, F2RL1, FABP1, FABP7, FAM107B, FAM120A, FAM161A, FAM162A, FAM169A, FAM81B, FANCD2, FANCI, FBXO5, FDFT1, FEN1, FGA, FGB, FGF11, FGFBP3, FGFR2, FGG, FIBIN, FKBP11, FLRT2, FMO1, FN1, FOLR1, FREM2, FRMD4B, FRMD6, FRZB, FST, FZD10, G3BP1, GABBR2, GABRB3, GABRG2, GAD1, GALNT1, GALNT7, GAS2L3, GATA6, GBE1, GBP1, GINS1, GINS2, GINS3, GJC1, GLG1, GLUD2, GMNN, GNAO1, GNAS, GOLIM4, GPAM, GPATCH8, GPC3, GPR155, GRAMD2B, GREM1, GRIA4, GTSE1, H4C3, HAND1, HAPLN1, HAS2, HAUS6, HCFC2, HECTD1, HELLS, HERPUD1, HES5, HEY2, HGF, HILPDA, HK1, HK2, HMGCR, HMGCS1, HMGN5, HMMR, HNRNPH1, HOATZ, HOXA10, HOXA5, HOXA7, HOXA9, HOXB3, HOXB6, HOXB7, HOXB8, HOXB9, HOXC6, HOXC9, HOXD4, HS3ST3B1, HSP90AA1, HSP90AB1, HSP90B1, HSPD1, HSPH1, HTR2C, IDH1, IFI44L, IFITM1, IGF1R, IGF2BP3, IGFBP2, IGFBP3, IGFBP5, IL13RA2, IL6ST, ILF3, INO80D, INSIG1, INSIG2, IPO5, IQGAP1, IRX3, ISOC1, ITGA4, ITPR2, JAG1, JMJD1C, KCNJ12, KCNN2, KCTD12, KDM3A, KDM5A, KIF11, KIF14, KIF15, KIF18A, KIF18B, KIF20A, KIF23, KIF2C, KISS1R, KITLG, KLF12, KMT2A, KNL1, KNOP1, KNTC1, KPNA3, KPNB1, KRAS, KRT18, KRT19, KTN1, L1CAM, LAMA1, LAMP5, LDHA, LEF1, LEMD1, LGR5, LIFR, LIMS1, LIPG, LIX1, LNPEP, LOX, LRIG1, LUM, LUZP1, LYAR, LYPLA1, MAD2L1, MAFF, MAGEL2, MAGOHB, MAN1A1, MAP1B, MAP4, MAPT, MARCKS, MASTL, MATN2, MATR3, MBTD1, MCAM, MCM10, MCM4, MCM6, MCM8, MCOLN3, MELK, MGP, MGST1, MIS18BP1, MITF, MKI67, MME, MOB1A, MORF4L2, MPDZ, MPPED2, MSMO1, MTHFD1, MYBPC1, MYC, MYH10, NAA15, NAA50, NAALAD2, NASP, NBN, NCAPG, NCKAP5, NCOA3, NDC80, NDRG4, NDUFS1, NECTIN3, NEK1, NEK2, NES, NFIB, NHERF1, NID2, NIPBL, NKTR, NMU, NPEPPS, NPNT, NR4A2, NRIP1, NRN1, NTN4, NTRK2, NUCKS1, NUF2, NUP160, NUP98, NUSAP1, NXPH2, OIP5, OLFML3, OLIG3, OMG, OPCML, P4HA1, P4HA2, PABIR2, PALS1, PARD3, PARPBP, PBK, PCDH8, PCNA, PCSK1, PCSK1N, PCSK5, PDE1A, PDE1C, PDE4DIP, PDK1, PDLIM5, PDPN, PFKFB3, PFKP, PGK1, PGM5, PHACTR2, PHLDB2, PITX2, PKM, PKP2, PKP4, PLA2G2A, PLAGL1, PLAT, PLK4, PLPBP, PLSCR1, PNRC2, PODXL, POLE2, POSTN, PPBP, PPP1R9A, PPP2R2B, PRIM2, PRKCB, PRKD3, PRKDC, PRND, PROM1, PRP4K, PRPF40A, PRPF6, PRSS35, PRTG, PSD3, PSIP1, PTCH1, PTN, QSER1, RAB12, RAB23, RAB40B, RAD21, RAD51AP1, RAP2A, RAPGEF4, RASGRF2, RBBP4, RBBP8, RBIS, RBL1, RBM25, RBP2, RBP4, RELN, REN, RESF1, RFC3, RFC4, RFX4, RGCC, RGS13, RGS5, RHOBTB3, RHOJ, RHPN2, RIF1, RIMS3, RIOX2, RIPPLY3, RNASEH2A, ROR1, RORA, RPA1, RRM1, RRM2, RSF1, RSPH9, RSRC1, RTKN2, RUNDC3B, RYBP, S100B, SC5D, SCAMP1, SCD, SCG2, SCML1, SCN2A, SCRG1, SEC14L1, SEC63, SEL1L, SELENOP, SEMA6A, SERBP1, SERPINA1, SERPINB9, SERPINF1, SF3B1, SFRP1, SFXN1, SGCD, SGIP1, SGMS1, SINHCAF, SIPA1L2, SKP2, SLC16A1, SLC16A3, SLC17A6, SLC20A1, SLC25A13, SLC2A3, SLC32A1, SLC35E2B, SLC39A8, SLC40A1, SLC7A7, SLITRK6, SMAD5, SMC1A, SMC4, SMC5, SMIM11, SMPDL3A, SNAP25, SOAT1, SON, SOX1, SOX6, SPAG5, SPAG6, SPAG9, SPARC, SPATA18, SPC25, SPCS3, SPDL1, SPIN1, SPMIP6, SPON1, SPP1, SQLE, SREK1, SRGAP2, SRGAP2C, SRGN, SRRM2, SRSF6, SRSF7, SSR1, SST, STAG2, STC1, STC2, STIL, STK4, SVOP, SYNCRIP, SYNGR3, SYT4, TAC1, TAF15, TAF9B, TBC1D1, TBC1D4, TBL1XR1, TBX3, TCF4, TCF7L2, TDO2, TENT2, TERF1, TGFBR3, TGIF2, THBD, THRAP3, TIA1, TIMELESS, TJP1, TJP2, TMED2, TMEM106B, TMEM123, TMEM132C, TMEM47, TMEM97, TMEM98, TMF1, TMT1A, TNC, TNFRSF19, TNPO1, TNRC6B, TOP1, TOP2A, TPI1, TPR, TPX2, TRIM33, TRIO, TRPC4, TSHZ1, TSPAN7, TTC3, TTK, TTR, TYRP1, UBE2H, UBE2J1, UBE2W, UBN1, UFL1, UFM1, UHRF1, UNC5B, USP1, USP33, UTRN, VEGFA, VEGFD, VRK2, WASF2, WASHC4, WASL, WDHD1, WDR5B, WIPF1, WNK1, XPO7, YAP1, YPEL4, ZBBX, ZBTB38, ZC3HAV1, ZDBF2, ZEB1, ZFP42, ZFP91, ZFPM2, ZIC1, ZMYM2, ZNF124, ZNF148, ZNF207, ZNF22, ZNF367, ZNF567, ZNF587, ZNF678, ZNF83, ZNRF3, ZWINT
